Gene lists read by software from the paper's tables and supplementary files (Rummagene). Names were converted to human gene symbols, whatever the organism studied; row order is not kept.

Genes (9): CD81 GRB2 TNFSF13B CD40LG CD84 MIF LCK JUN NFIL3
Column: 12917_2019_Article_1972.nxml--Unnamed_0
Caption: to vaccination and disease outcome. Genes for qPCR analysis for the current study (Table **6**)  Selected genes and primers used for gene expression analysis of intestinal tissueLYNGRB2EGR1JUNNFIL3LCKCD81CD84CD40LBAFF (TNFSF13B)MIFReference geneOvine GAPDH

Genes (10): LYN CD81 CD40LG EGR1 JUN GRB2 NFIL3 MIF CD84 LCK
Column: 12917_2019_Article_1972.nxml--Gene_name

Paper: PMC6604481
